Paper: PMC6037762
Gene lists read by software from the paper's tables and supplementary files (Rummagene). Names were converted to human gene symbols, whatever the organism studied; row order is not kept.

Column: 41467_2018_4590_MOESM4_ESM.xlsx-Sheet1-Supplementary_Data_1_Differentially_expressed_genes_in_FAT_normal_versus_FAT_mutant_HNSCC_samples_from_TCGA
Caption: To begin dissecting the molecular mechanisms controlled by FAT**1**  Supplementary Data 1
Genes (348): FOXP3 IRF4 IL7 TNIP3 SLA2 BTLA PTPN22 GZMB KRTDAP CREG2 RAB3B APOBEC3G P2RY10 SEMA6A AJM1 CRTAM GLI2 CD79B MPPED1 FUT7 HLA-DQA1 ETV7 GZMM NQO1 SLC7A8 PVRIG CD6 EMILIN3 ATP6V1B1 FAT1 CD27 FIGN JAKMIP1 CAMK4 G6PD STAG3 MAP4K1 ANKRD44 CTLA4 GBX2 APOL3 KRT86 VPS37D HNF4G INPP5D GPX2 CCNJL MEI1 CD3E TFAP2E AKR1C2 SPRR4 PSORS1C2 CCR5 IL2RG ENPP5 KLK14 C1QTNF2 GPR18 EXOC3L4 FAAH2 TARP CLIC5 CDKN2C HOXC13 FAIM2 LY9 ZNF683 BCL2L14 AIFM3 PNPLA1 SASH3 OSGIN1 CD7 ICOS CLEC17A RASSF6 SRRM3 CCL26 SLC29A4 RNASE10 RORC GPR174 IRF1 TMEM229B GABRR1 SSTR2 CASS4 UBASH3A IL9R LAG3 TCP11 BRME1 DOCK8 IDO1 SIT1 MAGED4 PKHD1L1 ADAM28 SH3TC1 KRT74 LARGE2 WNT2B KPNA7 TLR3 IL2RB DUSP4 SLC6A4 TNNT2 CD2 ADGRD1 PTPN7 GCSAM CKB CYFIP2 SPIB LIFR SLC6A16 EPCAM BIRC3 ESR1 GPR171 AQP11 SLFN13 B3GAT1 CYP4F11 KIF5C IKZF3 KCNA3 SLAMF1 DCANP1 RGS14 ETV4 TMEM156 PLAG1 ACY3 SLAMF9 CFAP92 PLA2R1 GLI1 CIITA ITGB7 RASAL3 FRMD3 CD5 TNFRSF9 PPP1R16B ST6GAL1 LRRC4 B4GALNT3 GRIN2A BANK1 PRSS3 SCML4 CFAP20DC TENT5C KIF21B KLHL35 IGF2BP2 CRB2 RCOR2 LCN10 PCSK9 ENPP4 VCAM1 RIBC2 NCR3 SLC35G1 KLRK1 LAT PABPC4L CD19 PNPLA3 IGFL3 ZNF620 TRAF3IP3 DLX2 IL15 NDRG4 C6orf15 OR2A4 SH2D1A FREM2 LY75 DNAI3 FGFBP2 CBLN2 ABCD2 ACBD7 RNF150 KCNJ10 HSH2D THEMIS ITGAL SLAMF7 SOX30 SAMD3 TMPRSS3 AKR1C3 IL12RB1 HLA-DRB1 ROR1 CXCL9 HLA-DOB ME1 PAX5 GAST IFNG INPP1 PER3 PRKCB SSBP2 CLCN4 AKR1C1 LTA IL21R IPCEF1 CD28 L3MBTL4 NKG7 ARTN SYCP2 MAOB GZMA GPR55 BCL2 LBX2 ZNF831 HMGA2 IGFBP2 FXYD2 SIRPG CFI ZAP70 UBD IGF2BP3 DDO CD74 COL4A4 SLFN12L RASEF LIPE ZNF556 WDFY4 PIK3CG JAK3 KLK12 SMC1B TBC1D10C CXCR3 CABYR CD3D CXCR6 PRSS12 CD226 CFAP91 TREML2 GRAP2 GNG2 HLA-DQB2 CD3G SPN ITK LTB PARM1 GPR37 CD96 TIMP4 RORB PDCD1 NUGGC CXCL10 IRX4 CFB TMEM158 NECTIN3 FAM149A SNX20 TIGIT CTSO KLRB1 SYNGR3 SOX15 ADRB2 SYT14 CSF2RB TRMT9B PYHIN1 SKAP1 P2RY8 TESPA1 PDE6B CEACAM21 GZMH SPOCK2 ACP7 CX3CR1 CD8B PTPRCAP EPB41L4A PTHLH DNASE1L3 KIR2DL4 CD200R1 RIC3 BTNL9 TLR9 FAM81A BCHE IGSF11 ACSL5 VAX2 KRT34 CD247 CD8A CLEC9A C11orf87 TESC TLR10 CCR7 TRPM6 KEL DPF1 DOC2B VIPR1 CCDC68 ATP8A1 IL22RA2 NLRC3 TBX21 DSC1 LCK KLK10 ENTREP1 TRAT1 CXCR5 BTC ERP27 IKZF1 FASLG NRXN1 SPATA18 CDH16 BAALC GBP4 FLT3 APOBEC3H FAS
